Paper: PMC5342737
Source: Rummagene, which extracts columns of genes from supplementary tables. Genes are given as human symbols even where the study used another organism, and not in the table's order.

Column: oncotarget-07-75235-s008.xls-match_19_10_2015_heartliver-Supplementary_Table_7_MYC_interacting_genes_that_are_significantly_induced_or_repressed
Caption: significantly ploidy-induced genes, 0.408 (55 of 134), and ploidy-inhibited genes, 0.5010 (50 of 98) (**Supplementary Tables S7**)
Genes (101): A2M, AASS, ACO2, ACTA1, AGT, ALAS1, ALB, ALDH1A1, ALDH2, ALDOA, APOC3, APOE, ARG1, ASS1, ATP2A2, ATP5F1B, ATP5F1C, ATP5PO, AZGP1, B2M, CA3, CAT, CCNG1, CD36, CKM, CLEC3B, COX5A, COX6C, COX8A, CRIP2, CRYAB, CS, CYB5A, CYC1, DBI, DDT, EEF2, ENO3, EPHX1, F2, FABP1, FAU, FCRLA, GJA1, GJB2, GNMT, GPX1, GSN, GSTA3, GSTM1, HADHB, HNF4A, IDH1, IDH2, IDH3G, IGFBP2, IGFBP7, LAP3, LDHB, LPL, MAPKAPK3, MB, MDH2, MGST1, MIF, MT-ND5, NDUFA12, NDUFA5, NDUFB2, NME2, NPPA, OAT, PCK1, PDLIM5, PGRMC1, PIGR, PINK1, PLG, PLN, POLR2I, PRKAR1A, PROC, RHOB, RPLP1, RPS2, RPSA, SDHB, SERPINF1, SERPING1, SLC25A3, SLC25A4, SOD1, SOD2, TAT, TF, TNNC1, TNNT2, TRAF5, TTR, UBA52, VTN

Column: oncotarget-07-75235-s003.xls-match_19_10_2015_heartliver_nor-Supplementary_Table_2_MYC_interacting_genes_that_are_significantly
Caption: are 467 and 186 for ploidy-associated genes if only heart and liver are considered (**Supplementary Table S2**)
Genes (636): AADAT, AASS, ABCB7, ABCG1, ABL1, ACACB, ACBD4, ACBD5, ACD, ACHE, ACO1, ACOT1, ACVR1, ADCY2, ADCY9, AHR, AIFM2, AKAP13, ALB, ALCAM, ALDH9A1, ALDOA, ALX1, AMBP, ANGPTL4, ANPEP, ANXA5, ANXA7, AP2B1, APAF1, APH1B, APOB, AQP1, ARCN1, ARF3, ARF6, ARG1, ARHGEF10, ARHGEF28, ARID5B, ASNS, ASPH, ATG3, ATP2A3, ATP6V1H, ATP7B, ATP8B1, AURKA, AXIN1, AXIN2, B2M, BABAM2, BACE1, BAX, BCAR1, BCL2L11, BCL3, BCL6, BCL9L, BCR, BECN1, BHLHA15, BIRC2, BLNK, BMP2, BMP7, BNIP3, BRCA1, BRD4, BTG2, CA2, CA3, CAMK1, CAMK2D, CAMK2G, CAND2, CASP3, CASP7, CAV1, CBS, CBX2, CBX8, CCNA1, CCND1, CCND2, CCND3, CCNE1, CCNF, CCNG1, CD2, CD22, CD36, CD44, CD48, CD5, CD79A, CD8A, CDC37, CDC42EP1, CDH1, CDH2, CDK1, CDK2, CDKN2C, CDYL, CEBPE, CFI, CFLAR, CFP, CHAF1B, CHEK2, CHSY1, CPS1, CREBBP, CREM, CSK, CSNK1D, CSPP1, CSRP2, CTF1, CTNND1, CTSD, CTTN, CUL4B, CYP17A1, CYP1A2, CYTH1, CYTH2, DACT1, DAGLA, DAO, DAP, DBI, DCN, DEAF1, DECR2, DENND4A, DEPTOR, DHFR, DHX8, DHX9, DIABLO, DIP2B, DKK3, DLL1, DLL4, DNA2, DNM2, DPYD, DSP, DSTN, DUSP12, DUSP4, DUSP6, DVL1, DVL3, E2F1, E2F4, E2F5, E2F7, E2F8, ECE1, ECHS1, EFNA5, EGFR, EGLN3, EGR1, EHBP1, EID2, EIF3A, EIF4EBP2, ELAVL1, EML4, ENC1, ENG, ENO3, EP300, EPAS1, EPHA1, EPHA2, EPO, ERCC6, ESR1, ESR2, ETFA, EXOC4, EXOSC8, EXPH5, EXT1, F10, F3, F5, FABP1, FAF2, FAT1, FBL, FGFR1, FHIT, FN1, FNDC3A, FOSL2, FOXO1, FOXO4, FUBP1, FXR2, FZD1, FZD4, FZD7, FZD8, G3BP1, GAA, GABBR2, GAP43, GAS1, GAS6, GATA2, GBF1, GCAT, GCDH, GCK, GCNT2, GFER, GFPT1, GJB1, GJB2, GLS2, GLUL, GMPS, GNA11, GNAO1, GNL3L, GNMT, GP1BA, GPAM, GPS1, GPT, GRB10, GRB7, GRIA2, GSR, GTF2F1, GZMM, H2AX, HCCS, HCK, HDAC11, HDAC3, HECTD3, HELZ, HGF, HGS, HIVEP2, HLA-A, HMOX1, HOXB4, HP, HRAS, HRC, HSD17B4, HSPA2, ICAM1, ID3, IFIT2, IFITM2, IFT43, IFT88, IGF1, IGFBP2, IGFBP7, IKBKB, IKZF3, IL16, IL2RB, IL2RG, IL6R, IL7, INPP5E, IRF2, IRF3, ITGA3, ITGAL, ITGAV, ITGB5, JAG1, JUNB, JUP, KALRN, KAT6B, KAT7, KCNJ3, KDM6B, KIF12, KIT, KLF9, KRT7, LAP3, LATS1, LBR, LCK, LDLR, LFNG, LGALS3, LIG1, LMNA, LMNB2, LMO7, LRP1, LRRK2, LSP1, LY6E, MAD1L1, MADD, MAGI1, MAML1, MAML3, MANF, MAP2K2, MAP3K13, MAP3K3, MAP3K8, MAP7D1, MAPK3, MARK3, MBP, MCAM, MCC, MCM8, MCRIP2, MCTP2, MDC1, MED16, MEF2A, MEF2C, MET, METAP2, MFGE8, MGAT5, MGST1, MINDY1, MKKS, MMP14, MMS19, MRTFA, MTA1, MTA2, MTHFD1, MTM1, MYB, MYC, MYO1E, MYO3B, MYO5A, NCAPD3, NCKAP1, NCSTN, NDRG1, NDRG3, NECTIN1, NEDD9, NF1, NFATC1, NFATC2, NFIA, NFX1, NFYB, NGF, NHERF1, NHLRC1, NLRP6, NME2, NOL11, NOLC1, NOTCH1, NPPA, NPR1, NR1H3, NR1I2, NR1I3, NR2F2, NR3C2, NR5A2, NRIP1, NRXN1, NSD2, NTF3, NTRK1, NTRK2, NXF1, OLFM1, ONECUT1, OSMR, PAK1, PAK2, PARN, PARP1, PARP2, PCBD1, PCK1, PCK2, PCSK5, PCSK7, PDGFA, PDSS1, PEX14, PFKFB3, PFKM, PGRMC1, PHB2, PHF10, PHLDB2, PHLPP1, PI4KB, PIGR, PIK3C2A, PIK3CB, PIM1, PIM3, PLAU, PLAUR, PLCG1, PLEC, PLEK, PLEKHG4, PLG, PLK3, PLOD2, PMEL, PML, PMP22, POLA1, POLD1, POLDIP3, POLI, POLR2A, POLR2B, POLR3D, PPARG, PPARGC1A, PPP1R15A, PPP2CA, PPP2R1B, PPRC1, PRKCA, PRKCD, PRKN, PROC, PRPF8, PSEN2, PSMA7, PSMB5, PSMC4, PTPN1, PTPN12, PTPN7, PTPN9, PYGB, PYGL, RAB11FIP5, RAC2, RAD21, RAD52, RANGAP1, RAP1A, RAP1GAP, RAPGEF3, RB1, RBL2, RECK, REEP5, REV3L, RFC1, RFC4, RFX1, RIN2, RIPK1, RNASEH1, RND2, RND3, RNF4, RNH1, RPS6KA3, RRAS, RRS1, RTN2, RXRA, S100A10, S1PR1, SARS2, SBNO2, SCAP, SCARB1, SCARF1, SCD, SDC1, SDC4, SDHAF2, SEC24B, SEMA3F, SENP3, SERPINE2, SETD7, SH3BP4, SH3KBP1, SHMT1, SHQ1, SIK1, SIN3B, SIRT7, SKIC2, SLC11A1, SLC11A2, SLC1A2, SLC1A5, SLC25A10, SLC25A11, SLC25A4, SLC2A1, SLC2A5, SLC67A1, SLC6A13, SMAD3, SMAD9, SMARCD1, SMC6, SMOX, SMTN, SMYD2, SNAI1, SNAI2, SOCS2, SOCS3, SOD3, SOS1, SOX5, SPIN1, SPN, SPNS1, SPTLC1, SRGAP3, SRPX2, SRRM2, STAM, STAT2, SYK, SYT11, SYVN1, TACC1, TAF6, TANC1, TAOK3, TBC1D4, TCEA3, TCF21, TERT, TEX2, TFF3, TFPI, TGFA, TGIF1, TIAM1, TIMELESS, TK1, TKT, TLE1, TLR3, TMEM11, TMPRSS2, TNFRSF19, TNFRSF1B, TNFSF13B, TNIK, TNNT1, TOR1A, TOX3, TP53, TP53BP2, TP53INP1, TP63, TPD52, TPST2, TRAF2, TRAF3, TRAF6, TRIM25, TRIM37, TRPV4, TSPO, TTF1, TUBA1A, TUBB6, TUBG1, TUFT1, UBC, UBE2E2, UBE2E3, UBE2H, UBTF, UFC1, UGCG, UNG, USP1, USP28, USP48, VAV2, VCL, VCP, VPS52, VWF, WASL, WDTC1, WEE1, WNT2B, WNT5A, WNT6, WNT9B, XRN1, YAP1, YWHAB, YY1, ZAP70, ZBTB16, ZBTB17, ZBTB32, ZBTB40, ZBTB7A, ZEB2, ZFAND5, ZFHX3, ZFP1, ZFP36L1, ZMIZ1, ZMYM4, ZNF703, ZNF704, ZYX, ZZEF1

Column: oncotarget-07-75235-s002.xls-Sheet1-Unnamed_0
Caption: 76 genes with decreased expression for polyploidy versus diploidy in heart, liver and placenta (**Supplementary Table S1**)
Genes (250): AASS, ACO1, ACOT1, ADCY2, ALDH9A1, ALDOA, ALOX5, APAF1, ARF3, ARHGEF28, ARHGEF7, ASNS, ATM, ATP2A3, ATP6V1H, AURKA, AXIN1, AXIN2, BCAR1, BCL2L11, BCL9L, BLNK, BNIP3, BRCA2, CA2, CA3, CAMK1, CAV1, CBX2, CBX8, CCNA1, CCND3, CCNE1, CCNF, CD22, CD36, CD48, CD5, CD79A, CD8A, CDC37, CDC42EP1, CDK1, CDK2, CDK8, CDKN2C, CFP, COPS5, CSNK1D, CSPP1, CSRP2, CTNND1, CTTN, CUL4B, CYTH1, CYTH2, DBI, DCN, DEAF1, DECR2, DHFR, DIP2B, DKK3, DSTN, DUSP12, DVL1, DVL3, E2F4, E2F5, E2F7, E2F8, EFNA5, EGFR, EIF3A, ENO3, EPHA1, ERCC6, ESR1, ESR2, EXT1, FAF2, FBL, FBN1, FN1, FXR2, FZD1, FZD7, FZD8, GAS1, GAS6, GATA2, GCAT, GCDH, GFER, GFPT1, GLS2, GMPS, GNA11, GNL3L, GP1BA, GPT, GTF2F1, H2AX, HDAC11, HGS, HP, HRAS, HSD17B4, HSPA2, IFIT2, IGF1, IGFBP2, IKZF3, IL16, IL7, ITGA3, ITGAL, ITGAV, ITGB5, ITGB7, JUP, KAT6B, KAT7, KLF9, KPNB1, LAP3, LATS1, LBR, LCK, LDLR, LMNA, LRRK2, LSP1, LY6E, MAML3, MAP2K2, MBP, MCC, MCM8, MDC1, MEF2A, MEF2C, MGST1, MMP14, MTA1, MTHFD1, MTM1, MYB, MYO3B, MYO5A, NCAM1, NCKAP1, NDRG1, NECTIN1, NFATC2, NFX1, NFYB, NGF, NOLC1, NR2F2, NRIP1, NTRK1, NTRK2, OSMR, PAK1, PAK2, PARN, PARP1, PCBD1, PCSK5, PEX14, PEX16, PFKM, PGRMC1, PHLPP1, PI4KB, PIGR, PIM3, PLCG1, PLEK, PLEKHG4, PMP22, POLA1, POLDIP3, POLR2B, POLR3D, PPRC1, PRPF8, PSMA7, PSMB5, PSMC4, RAD21, RB1, RBL2, RECK, REV3L, RND3, RNF4, RNH1, RRS1, SCAP, SCARB1, SDC4, SEC24B, SENP3, SERPINE2, SETD7, SH3KBP1, SHQ1, SLC1A5, SMOX, SMTN, SOX5, SPN, SPTLC1, STAM, SYK, SYVN1, TACC1, TAF6, TBC1D4, TCF21, TERT, TGFA, TIAM1, TIMELESS, TK1, TLE1, TNFSF13B, TP53, TP53BP2, TPD52, TPST2, TRAF2, TRAF3, TRIM37, TUBA1A, TUBB6, TUBG1, UBE2E2, UBTF, VCL, WEE1, WNT6, WNT9B, YAP1, YY1, ZBTB16, ZBTB40, ZFAND5
